Paper: PMC3520899
Source: Rummagene, which extracts columns of genes from supplementary tables. Genes are given as human symbols even where the study used another organism, and not in the table's order.

Column: pone.0051733.s004.xlsx-Sheet2-Symbol
Caption: control. The results are summarized in Figure 5, and complete data are presented in **Table S3**  Results from transduction rate tests for very high and very low viral titer producing genes. (XLSX)  Click here for additional data file
Genes (73): AGBL3, ARL9, AWAT2, BCL2L1, BMP4, C11orf71, CDC34, CHIA, CHRNA7, CSTPP1, CTSC, CXorf38, DDX27, DEFA6, DPYD, ELAVL4, FCSK, FKBP8, FOXD4L6, GAL3ST2, GLB1, GORASP1, GRID1, GTF2A1, HIVEP2, HOXD11, HSPB1, INS, IQCE, KCTD2, KRT12, MAD1L1, MAP4K5, MBP, MED8, MRM2, MRPL53, MRPS33, MTCH1, MTFP1, NR1D2, OIP5, OPN5, PDRG1, PEF1, PEX11B, PHLDB1, PNMA8B, PPID, RBP2, RPL29, RPL8, RPSA, S100A6, S100P, SCAF8, SH3BGRL2, SLC1A7, SLC52A3, SMPX, SPOCK2, THAP11, TIMMDC1, TMEM130, TOMM40L, TRIM32, TRPM8, TTC9, UQCRH, USP45, VDAC2, WBP2NL, ZRANB1

Column: pone.0051733.s003.xlsx-Sequence_verified_clones-Unnamed_1
Caption: of 275 sample expression clones, resulted in 259 (94%) traces with correct insert identity (**Table S2**)  Results from sequence validation of sample clones. (XLSX)  Click here for additional data file
Genes (226): ABRAXAS1, AGBL3, AGR2, AGTR1, ANKRD34B, ARID2, ARL9, ARSK, ASIC4, ATL3, ATP5F1A, AWAT2, BCL2L1, BFAR, BMP4, BOLA2, BRF2, C11orf71, C5orf58, CACNA2D4, CCR10, CDC34, CDH13, CENATAC, CFAP299, CHIA, CHRNA7, CKLF, CLIP1, CLSTN2, CORO1A, COTL1, CREG1, CRTAM, CSF2RA, CSTPP1, CTSC, CXCL2, CXorf38, CYB5R1, DCDC2, DDX27, DDX56, DEFA6, DKC1, DPM3, DPP9, DPYD, EEF1A2, EFCAB13, EIF4EBP3, ELAVL4, ELMOD3, EPSTI1, F5, FAM9C, FCSK, FKBP7, FKBP8, FOSB, FOXD4L6, FTO, GAL3ST2, GANC, GLB1, GLI4, GMIP, GORASP1, GPA33, GRID1, GRP, GSDMA, GSDME, GTF2A1, GYS2, H2BC3, H3C1, HADH, HAGHL, HAVCR2, HECTD2, HES1, HIVEP2, HOXD11, HPD, HPS4, HSPB1, IFIH1, IL1RAPL1, INS, IQCE, ITPK1, KCNIP2, KCTD18, KCTD2, KDM8, KHDRBS1, KIZ, LDB2, LGR4, LMBR1L, LPCAT3, MAD1L1, MAP4K5, MAPK3, MAPRE2, MARCO, MBP, MED8, MRPL53, MRPS33, MTCH1, MTCL1, MTFP1, MYC, MYCL, MYG1, NAPEPLD, NCAM1, NQO1, NR1D2, NT5C1A, OIP5, OPN5, OR7C1, PABIR2, PAX8, PCDHA3, PDAP1, PDRG1, PEF1, PEX10, PEX11B, PGRMC2, PHLDB1, PPID, PRKG2, PSMD5, PTN, PTPRK, R3HDM2, RAB4A, RABEP2, RALGDS, RBM4, RBP2, RHOB, RIPPLY3, RNF111, RPL29, RPL8, RPRD2, RPS21, RPSA, RTP1, S100A6, S100P, SAMD12, SAMD4A, SCAF8, SCD5, SGTB, SH3BGRL2, SHC4, SIAH1, SIDT2, SKOR1, SLC1A7, SLC22A2, SLC22A23, SLC2A5, SLC39A12, SLC50A1, SLC52A3, SLC6A13, SLC7A5, SLX9, SMC5, SMIM7, SMPX, SNRNP40, SOST, SPAG5, SPOCK2, SSC4D, SSR1, STBD1, STIM1, STOML2, SUN2, SYNPO2, TBXAS1, TET2, THAP11, THBS3, TIMMDC1, TMEM130, TMPRSS11B, TNFAIP6, TNFRSF11B, TOMM40L, TRIM32, TRIM37, TRIM38, TRPM8, TSPAN13, TTC9, TTI2, TTK, TTLL3, TXNDC5, UBALD2, UQCRH, USP45, UTY, VAMP3, VDAC2, VMA12, WBP2NL, WDR47, ZNF185, ZNF200, ZNF3, ZNF418, ZNF561, ZRANB1

Column: pone.0051733.s003.xlsx-Sequence_verified_clones-Unnamed_6
Genes (12): ABCC10, COX4I1, CRIP3, KCNB2, KCNH8, PLXNC1, RDH11, SFMBT2, ZFHX3, ZNF385A, ZNF493, ZNF530

Column: pone.0051733.s003.xlsx-Sequence_verified_clones-Unnamed_8
Genes (6): MRGPRX2, NOSIP, PAH, PEG10, WDR47, ZNF85
